Gene lists read by software from the paper's tables and supplementary files (Rummagene). Names were converted to human gene symbols, whatever the organism studied; row order is not kept.

Genes (35): CD1B, LY9, MS4A1, CD40LG, CTSG, VPREB3, FCRL2, HPGDS, SKA1, TNFRSF13B, CD79A, TRAT1, CR2, AMPD1, IL5RA, ZAP70, HDC, BARX2, HLA-DOB, NCR3, CXCR5, GRAP2, STAP1, MS4A2, ACHE, FCER2, CD19, CEACAM8, CPA3, CD22, CD1E, CD79B, SPIB, BLK, CCL17
Column: BMRI2020-4360930.nxml--Symbol
Caption: COXPH analysis identified 35 DEGs and 1 differentially expressed miRNA significantly associated with OS (**Table 2**)  Differentially expressed genes and miRNA associated with OSACHEAMPD1BARX2BLKCCL17CD19CD1BCD1ECD22CD40LGCD79ACD79BCEACAM8CPA3CR2CTSGCXCR5FCER2FCRL2GRAP2HDCHLA-DOBHPGDSIL5RALY9MS4A1MS4A2NCR3SKA1SPIBSTAP1TNFRSF13BTRAT1VPREB3ZAP70hsa-mir-582

Paper: PMC7103041
